Source: Rummagene, which extracts columns of genes from supplementary tables. Genes are given as human symbols even where the study used another organism, and not in the table's order.

Genes (11): ATP5PF, F10, F11, F12, F2, F3, F5, F7, F8, F9, MAMLD1
Column: v1.xml-Table_3-Family

Paper: PMC13573590
